Source: Rummagene, which extracts columns of genes from supplementary tables. Genes are given as human symbols even where the study used another organism, and not in the table's order.

Genes (21): B3GAT1, CD14, CD163, CD19, CD27, CD274, CD38, CD68, CD7, ENTPD1, FOXP3, FUT4, ICOS, IDO1, ITGAE, MSR1, NCAM1, PDPN, PECAM1, TGFB1, VSIR
Column: DataSheet1.docx-1-Target

Paper: PMC12460317
